Gene lists read by software from the paper's tables and supplementary files (Rummagene). Names were converted to human gene symbols, whatever the organism studied; row order is not kept.

Genes (1579): PCDH7 XK SLC23A2 DLD CHL1 CTSS SNX24 SPRED2 UGT8 SLC35F3 TMEM17 WDR70 GOLPH3 NR4A2 TTC33 BPNT2 CCDC90B ATF7IP EEPD1 TSN CYP19A1 CAMK1D TRMT44 DCTN6 SYT2 CAMKMT XIRP1 TNFSF4 TGFB3 TOM1L2 UBASH3B MEI4 LCE5A NAB1 GPR45 DYSF IMPG1 CEP192 CHMP3 ATP2C2 UBE4B CNTNAP5 SMYD3 SCYL2 PUS1 FASLG DIPK2B RABGAP1L CALML4 BAK1 TMEM45B RASL11A REPS2 LALBA DIO2 MTHFD1L ADAMTS16 PCF11 GPR146 LRP1B ZNF534 GALNT17 HYOU1 PDE1A DUSP26 SCP2 OLIG3 ZNF500 FGD4 MAL2 SLC66A3 NSL1 URI1 ABCA12 KCNF1 MRPS25 DEFB124 KLF4 PIN4 SLAIN2 SLC45A4 CCNY SNX25 ZNF180 CBLN4 USP25 RNASE10 MAD1L1 ERP44 ZMYM3 ADGRL4 OIP5 OPCML AKAP7 SLC52A3 TAFA3 CMTM3 MAGEA10 IMPA2 ZNF100 ARID1B B3GALT1 PKP3 PPARD NR2C1 SLC35E4 ZBTB43 CDK5RAP2 LCLAT1 STOX2 RASGEF1B EIF3C MED9 CDH8 MCL1 MRTFA ZNF417 GP5 CCDC38 TET2 KCNMA1 METTL27 PTCHD4 CHI3L2 TOX2 PYM1 ZNF888 GRIN2B ALOX5 OASL TM4SF4 PICALM CLDN19 ABLIM1 APOBEC1 OR13F1 SSB RFX7 RMDN2 TMEM114 COBL ZNF92 ARHGAP21 PPP6R3 LEKR1 EML6 PABIR3 CHD6 COL24A1 ABAT PTH2R OR6C74 PRKCA SEMA6D FAM117B HIGD1A ERCC4 PTPRG EGLN3 SVIP BLZF1 SNX2 OR8S1 ACP6 C2CD3 PARN USP6 NUBPL SVOPL TMEM222 SF3B5 TMC7 AGTPBP1 CRYBA4 ZNF684 SCRN1 BOLA3 ZNF608 USP13 KCTD7 AGBL1 OSBPL3 RUNX1T1 GSTA3 PRUNE2 HIBCH ZDHHC9 DRC10 RGS11 FHIP1A OR14I1 DMAC1 SHANK2 TVP23A LGALS12 YJU2B PKHD1 SLC30A5 NDUFAB1 EPHX1 CACUL1 ZC3H12B MAPK4 AK2 ITGBL1 IGFBP1 ZNF486 ANKMY1 FAM174B STAM2 LDHB SESTD1 SPMAP2 HACD4 NUDT3 ZNF14 GRIA1 PCP4 FXYD4 POTEA SLMAP CASK DDX20 KLHL13 PKP2 UGT2A3 MYO3B RAB32 BRMS1L PPP1R15A SUGCT CWF19L2 FBXO8 TXNRD1 APLF CLIP1 TMCC1 IL15RA PRORP KHDC1L IFT140 PYDC2 HGSNAT CRELD1 MOBP GAPVD1 FAM110C ABL1 ALDH3A2 CHM TXK AP4E1 RNF19A FAM3D INTS4 MC5R KLF13 ARNT ZNF728 GPX6 COL6A2 IL15 YAF2 CSPP1 ACOX2 YWHAE SLC25A18 NHSL2 TINCR POT1 OR2M3 HPGD KCNK2 MBP CSNK1A1L HOPX GRAMD1C BDH1 CLINT1 CFAP92 XPR1 CAMK2D GOLGA8J DNAJC13 MGME1 KDM6A RGS7 RPS27 NRF1 SPANXN1 CLCC1 SSX5 RGS10 CNTN1 RPP14 CAPN2 RBBP9 ARHGAP24 SLC25A24 CRISPLD1 LRRC70 GORAB SHISA9 S100Z OPRM1 CD2AP SLC51A SURF4 BCL7A RLIM ELOVL7 TBX5 CHST2 FCRL5 PRAMEF10 RGS5 SPIN4 ZNF723 CAAP1 LRTM2 SHROOM3 SOWAHB SYNRG WWOX EIF4EBP2 RAD23B CD47 PRR32 CMTR1 GPR160 CTNNA3 PRSS23 MAN1A2 NEXMIF RAB19 PPP2R5A EPHX4 SNX19 AK4 SERAC1 PIK3CB SLC35A5 IGLL1 SLC25A16 RCBTB1 POU5F2 GALNT14 BMP5 ADCY10 PSMA1 LYLDT1 GPR12 UGT2B10 DAOA TACR3 ZNF316 FIGNL1 IDH2 ZNF280B EHD4 FRG1 TCEAL4 PALM2AKAP2 CHST1 GFM1 RALBP1 SYTL4 CNOT11 MCUB OR7D4 ANKEF1 EEIG2 NIT2 SPTB PHF11 H1-0 SV2C CEACAM8 ZNF431 SRI SLC30A10 OR6J1 PTPN12 CPXCR1 ZFYVE9 ATP8A2 LAMC3 MAPK1 CACHD1 R3HCC1L NLGN4Y TGIF2LY HSPBAP1 EIF4EBP1 TEC KLHL11 TMEM160 TPPP NR2E3 DNER HLA-DRB1 CBLN1 CLEC9A BCAT1 NSUN5 IGFBP7 ZNF730 RAB27A FMO5 CFAP61 P4HA3 RAD54L SELENOF VEZT SLC4A7 SCAMP1 GTF2A1L HCLS1 UGP2 MTMR12 RRAGD WBP1L ZNF709 RGS7BP CCDC66 CD38 CNOT2 FSCB NEXN SLC30A6 CIT DDX1 CPLANE1 DCSTAMP SLC22A14 SUCLG2 PRDM1 PRMT8 PSMG1 HMGCR PGCKA1 NCKAP1L ZNF292 PDS5B FAM13A GAL3ST2 RCOR3 FOXA1 PIGV EGR2 GOT1L1 MTMR2 COLEC11 BLTP3A UBE2U ABCA13 ARHGAP19 GSTT2B TAF1 APOD TRIM33 ATP6V0A1 ZFP69 ECRG4 ANK2 RFK PDE11A GNA14 BRINP3 RPTOR RBM48 BTG3 GLRX3 RANBP17 TNMD PARD3 SFT2D2 PTGFRN GARIN1A ZNF675 ABI2 DUSP16 ANKRD55 PSAP SMURF2 C14orf180 REDIC1 SRY STAR ACYP2 ZNF552 SLC16A2 PNPT1 RILPL1 TSACC DST LBH CES5A RTP3 AQP7 LETM1 ROBO2 GPR34 SPMIP11 FAM133A NDUFAF1 NXPH1 ZNF665 ITGAM ATP11A CNBD1 UBE2NL PDE7A MLN VIRMA OR2B6 PAK2 CHRNA1 ZMAT4 ALG10B RPS15A FDX1 LUZP4 PPP1R3B DHRS2 SPRN RBFOX1 PNMA1 UGT1A4 GML SPATA6 BAMBI CD22 PDHA1 WDTC1 STK33 CDRT15L2 NLRP12 SNX8 KDM4C ARFGEF1 TMEM229A TAT CNGA3 HS2ST1 AGR3 SYNDIG1 ADPGK CCZ1B CYP2F1 GFRA2 S100PBP GOLGA6B SNX7 ZNF184 EID3 NPM1 RRM1 OCA2 SIL1 RPL32 PPP1R2C KLF3 LOC124906010 PCSK5 DEFB119 ARHGAP12 DIPK2A CRB1 PANK3 GIMAP8 PRP4K CCN6 PRAMEF5 PTCD1 GDPD5 N4BP2L1 HK2 NTPCR SRPK2 SEC63 SPATA31D3 ZNF496 CCDC63 TUBGCP2 GCA WDR33 CTDSP2 EDEM2 HS6ST1 GMPS PLXNC1 TBR1 CCDC126 PLEKHA4 ROBO1 FERMT2 KRT82 U2SURP RYR2 EDARADD SARDH NYX AGR2 GPR68 TULP4 RNF19B TGIF2LX SNX3 NBEA AP5B1 SUMO3 SENP7 PCNX2 TBC1D13 PDE10A SLC16A11 RPS6KC1 MAP3K19 ANXA1 ZRANB3 GTF3C2 TMEM178B LCP1 UGT2B17 ZDHHC15 POLA2 MRPS23 NANOS1 AKR1C3 EHBP1 RHOH GOPC VWA3B SH3YL1 SULT1B1 USP46 FGF2 SPATA31D4 CLEC2L IL1RN LY86 FAF2 RGSL1 SEPHS2 PRNP PROK2 LCORL MTRF1 CCT6B CNOT10 USP7 MSH2 CEACAM6 PPARGC1A GALNT18 ABCC2 MAGEC2 FUNDC1 HDDC2 GPHRB POLD1 ATP2C1 B4GALNT2 XAGE5 SLC3A1 CYP26C1 CCDC86 SIMC1 MS4A2 TBC1D3K SLITRK1 SCYL1 TMTC2 ADAP1 MTA3 TANC2 POLA1 VPS13B AFF4 KDM2A CASR WDR20 CIDEA PYGB SH3D19 COL23A1 CSMD3 PBDC1 DERA MTOR BMERB1 ERBB3 OR4D1 MPI TUSC3 TRPM6 SMKR1 TBL1Y TSPAN16 GPD1L CBLB AXDND1 PIAS4 TMEM87B CCDC87 ADAM23 CCNF EPS8 RAG2 ALDH1B1 ARFGAP2 SPTSSA GDPD2 CATIP IFT81 CLEC10A TMEM9B WFDC9 TP53TG3D SNX10 LINGO2 SH3PXD2A LGALS7B UVRAG EML2 PI16 MED13 RASGRF2 KCNK10 NT5C2 KCNK12 HNRNPD POFUT3 DCAF12 CCNT2 SLC35F6 SPINK5 PDP2 GPCPD1 DTWD1 BCDIN3D NABP1 ZDBF2 PIGZ MANF DRP2 TDRD10 ANKRD11 KSR2 ZNF90 SHLD1 ALCAM PGBD2 PEPD C5orf34 KLHL4 HPS1 CLPB NCOA3 RFPL4B RTL10 SAYSD1 SMG6 MACF1 FABP6 AP1S3 ACAD9 KATNAL1 NPSR1 KLHL34 EDIL3 ZNF75A KLHDC4 CD300LB PNCK NGEF FAM20B CDCA7 SPECC1L PRDX3 PAK1 BNC1 TEX101 KLHL33 LSM14A TTC39B SENP8 KLRG2 ST3GAL1 RNASE1 CD160 TEX50 ZNF746 PRLR KLRK1 NAA11 MGAT5 MRPL57 VAPB MBL2 DLGAP3 OXSR1 MRPL15 ACER3 ACSM1 NRXN1 ZFP42 RAB3IP PSEN1 H2AP OXT FOXK1 ABO ITLN1 SLC9C2 NFKBIA SETMAR MFSD6 NUS1 TP53TG3B LY96 OMP ESF1 CFAP410 TRERF1 AEBP2 C3orf70 BCAR3 DHRS4L2 FNIP2 ZNF257 PCCB NDUFV2 SPSB4 TBC1D3G BMP15 IL34 SUCLG1 OTUD1 CORO1A HACE1 RPL11 STAB2 SFRP2 PDZRN4 HEPHL1 SCGB2A2 KRABD4 GK5 OGFRL1 FAT3 NPIPB9 FNTA HLA-E WSCD1 AGGF1 TMEM207 H2BC12L ZNF28 SYAP1 GPR82 MX1 ATRX APLP2 PRPSAP2 MAGED4B POLH SMPDL3A ZSWIM7 GNPNAT1 VBP1 UBAP2 LRRC4C MARS2 BIN1 NBPF4 BLNK THOC2 SLC17A5 UBR1 ORC6 PEBP4 NONO ZKSCAN2 KCTD21 HENMT1 EIF5A2 ARL4A CREBL2 EPS8L3 GCNT2 A3GALT2 FAF1 MRC1 TECRL CNGB3 CD109 CUL2 HAS2 YIPF4 GPR153 RDH16 MCHR1 B3GALT5 TNS3 DBT MAP4 EHHADH SPATA13 SIN3A MCCC2 FGF16 AFG2A DAP3 SLC25A12 ATP6V1D IDO2 RNF112 EIF4G3 NUP35 C1GALT1C1L WAS RPGRIP1L FER ADAM22 PARPBP CEP162 SESN3 UHMK1 CNIH4 DYNLRB2 CABIN1 TERT S100A2 CFAP418 DDC ABR LRPPRC ZNF780A STARD6 NEK1 ZNF138 PARP8 CCDC3 TJP2 ESCO1 INPP5F ATL2 CCDC160 SLC6A5 GTF3C4 DDX3Y VPS8 GOLGA8N BNIP3 CNBD2 ADAMTS14 MAEL ZNF611 WDPCP ITGB3BP MRS2 OR4K3 CPSF6 PTCH2 ZNF841 SMTN FRG2B UBXN4 MIA2 MUC15 TUSC1 ADAMTSL3 SEMA3C HORMAD1 POFUT2 ARL6IP6 MIER3 MAB21L2 GFPT2 MELK OCLN ASRGL1 RRAGB FANCD2OS NMBR UTS2R PBX3 SIAH2 GOLGA6C GPATCH2 BHMT2 REEP2 FBXO28 GMPR AGFG2 MARCHF8 RBM46 GIMAP7 SLC37A3 EMILIN2 IQCF2 CD3D ZYG11A NHS ABHD17C FAM177A1 SUN5 KIF2B MORC3 ARHGAP9 PDK1 LYZ NCEH1 PSG3 CHST12 OR5M8 DNAJC1 INPP4B TESPA1 FUS C18orf63 TTC34 ZNF648 CEP112 HHEX KLF8 ACTR3C SNRPE NXNL2 RPTN GALNT4 ZNF729 OR1L4 TIGD4 LGMN LCOR C7orf78 MOS VPS54 HPF1 NKAIN1 SPIN1 CSGALNACT1 THEMIS2 CLPP BCAS3 AMDHD1 LIPG KRABD3 TBC1D3E PPP4R3B DACT1 POC5 GLRA3 C1QTNF3 TOMM7 GABRG3 FRMD3 CA5B PSMD12 CLN6 HHIPL2 SHCBP1 UBTF ZNF329 FHL2 RIN2 RPL21 CAMTA1 CFAP58 ITPR2 BPIFB4 KANK1 PKD1L1 FAM168A PRAMEF33 ZNF560 HDAC2 VPS4A PLAC8 RPUSD3 CTNNB1 ZAN ARHGAP15 STRN HUWE1 ANKRD28 SIAE CAB39L LGR6 NKX6-1 PACRG NYAP2 PPP4R3C CDKN3 KPNA3 PDE1C KIAA0232 ZNF83 AICDA DNAJC15 SOAT2 PFDN4 PRKAA1 HAVCR1 GOLGA6A CT45A3 GNPDA2 HIPK3 XRCC6 CSMD2 SAMHD1 PSMD8 CLDN14 IFT52 GON4L AKAP8 RPRD1A RASL11B PPP1R12B LRRC8D SNX27 KIF20B LUZP2 SERTM2 PPID GRIK2 IL37 H1-2 ECHDC1 FAM184A ACSL3 OR8B3 EQTN LIG4 KCNMB3 CHST9 OR10J1 LARP1B NMUR2 REV1 COG3 CA8 DAAM1 SESN1 PARVB IFITM3 DLC1 CAP1 LRRC37A DTNBP1 GAS7 WNT6 MIIP PDIK1L UXS1 DGKB ZSCAN1 EFR3A THOC5 SPDL1 NF1 KCTD2 HSPA4 CTTN FRAT2 UIMC1 DHRS7B AKIRIN2 TTBK2 GPC4 SYK ACAP1 RPL15 RMP64 MAP3K15 CFAP299 SMNDC1 NINL COX15 TBC1D5 ZC3HAV1 ZC4H2 RSPO3 OR10G2 IL20RB MIS18BP1 RPS7 NAXD SLC41A2 ZNF16 CNOT6 PEX5L ARL8B PTPN2 MROH1 PDP1 CPSF2 AMBRA1 H1-10 DEFA5 AGAP4 DNMBP VPS53 RNGTT PTPRD SIKE1 ANP32A PRDM9 ZCCHC3 CTTNBP2 MXRA5 DCK ID4 EPM2A NSMAF MTPN NBAS JMJD1C CDH11 CXorf51B KLHL42 NAT2 PHACTR1 NUDT10 ADCY8 MRPL48 OR4F21 LARP6 FBXO33 ARID4B PCGF5 DDX53 SMIM30 TMEM47 TRAPPC11 OR10V1 MUC5B DAP KCNU1 ROCK1 PHF24 MARK1 LAMA2 SIX2 ASIP N4BP3 SORCS1 SMARCAD1 PAPSS2 RAMP1 MAPKAP1 MAP3K2 CDH9 DLAT NALF2 APAF1 KYNU BLOC1S2 TNFSF12 SPATS2L TRIL RTP1 BUB1 SUCO GPR18 HMGXB4 PHLDA1 SCML4 OR13C9 PACSIN2 UBTD1 EIPR1 TUBB4A DDX23 PFKFB3 PDGFD MRGPRX3 LRRC4B FAM120C OTUD6A PHETA1 ANKRD31 ZBTB9 NEMF IMMP2L VWC2 TLX3 IGSF1 ST6GALNAC3 FLG2 SEC61G IQCF6 LRCH1 LHFPL4 FOXD4L3 TEX13C VASH1 CAPRIN1 TRIT1 NSUN6 AGL STAG1 SRSF7 CDH12 GPR176 SCGN LRRC37A2 XYLB RBM19 RPL36 SAXO6 HCN1 OR11H4 AJAP1 OR2AE1 MACROD1 OR2Z1 AIP CAMP ECE1 GDPD4 C20orf204 NPIPA7 NPIPB13 FMR1NB MRAP2 SSBP4 RBSN CXCR1 GCSAML LIN28B SEC24D PHKA1 HYCC1 TASL CDH10 PGR ZNF708 CALCR KRABD2 DMRTA2 WIPF3 DCAF12L1 XKR9 S1PR3 LANCL2 SLC49A3 LRP4 BORCS5 AGPAT3 ULK1 RPS24 RAB7A NEU1 SLC39A10 SRSF10 SENP5 CYP2S1 HTR1E TENT5B MS4A13 DUXB HTR1F MSR1 TSPAN18 C11orf21 GBF1 BMPR2 CCDC39 MED15 IPO8 TRIM24 PRDM13 ARL5A FNDC3A COX7B2 HECTD1 CTTNBP2NL SNAPC3 KIF4B INTS9 EFCAB5 SLC13A2 OR1E1 EEF2KMT TBC1D3D WAPL MYO5C SCAI TRAPPC8 IDS LILRB3 CHLSN PTBP2 GOT2 CFAP126 JARID2 CCSER2 PXDNL CRLF2 ZNF492 VSTM4 SERPINE2 GPR101 SLC6A15 TRIM26 ZNF43 SNX6 SAMTOR TMX3 FAM47B SLC25A51 COMMD7 PTPRF NXT2 PLPPR5 NPLOC4 TMX2 HRNR STON1-GTF2A1L TBCA TRIML2 COL19A1 LOC101059915 GPHN SCFD2 LIPC MYO1B ZNF239 TSBP1 ACTA1 LEFTY2 FOXB2 TULP2 MYOC OR4C13 ST6GALNAC1 CDK14 C12orf76 FANCA RIT2 SC5D CHAC2 EPHA6 DNAL4 DAB1 ARMC1 IQGAP2 B3GLCT VCX3B DNAJB13 EMX1 GPD2 UBE2F IGFL3 HDAC8 NUPR2 OR8J3 VPS41 ZNF91 TBC1D14 MAGEB2 PPP1R3A ELF1 CC2D2B COL26A1 GLDC IQGAP3 ACAD10 CATSPERT EFCAB6 LRGUK TENT5A SPARC SGK1 WWP1 IP6K2 RAPGEF1 GTF2H5 DNAJC11 ATRN SDR16C5 SULT1C4 ZNF737 THY1 WDR5 TBC1D3I ULK4 NLRP7 DEGS2 ABCA8 TAX1BP1 C4orf51 DOCK1 AKAP6 PCBP3 UNC13C LAMA1 HSD17B6 PHF8 PCP4L1 NCOA7 NPIPB11 OLFML3 DTNB YWHAZ PRSS48 BAX NUMBL TRIM60 RPS23 ITGAX TRIM49B ZNF273 KLHL3 MFGE8 TENT5D RNF125 CNTN5 DLEC1 CLDN20 VAMP7 ZDHHC11 BTLA ARRDC2 TXNDC15 KLHL24 KANSL1 TOR4A EPSTI1 RHOJ ZNG1B ZDHHC20 SLC68A1 TRPV3 TENM2 HYLS1 ABCB5 FRMD5 MRPL3 BNC2 ZSCAN20 FHIT SYTL5 CDC42BPA SQSTM1 CCDC83 SHISA5 HYAL1 SMYD2 SLC47A1 PLCL1 ZNF85 SRCIN1 SMTNL2 PIGU SWI5 BCOR E4F1 PSPC1 ADGRE1 SLC7A6 RAB39A CHD1 CYP1A1 PTGES3L-AARSD1 LPIN2 HLA-F GOLGA6D RASEF RSPO1 VN1R4 ZSWIM5 SPATA31H1 GABRG2 DGLUCY
Column: 41598_2024_83653_MOESM4_ESM.xlsx-BL-piRNAs-all-matches-TEs-Nearest_Ensembl

Genes (1587): FOXB2 LGALS12 PHETA1 ARFGAP2 GPATCH2 RPL21 BHMT2 GPR45 MAEL ZNF280B PFKFB3 CTDSP2 C2CD3 FRG1 ZNF708 ANKMY1 PLEKHA4 CRYBA4 TBCA LRP1B EPSTI1 CBLB BORCS5 ARHGAP9 HYOU1 TEX101 CALML4 PTPRD BLZF1 ANKRD11 TRIM33 ARHGAP15 CCZ1B NABP1 EPHX1 HTR1F NXNL2 LUZP4 FANCD2OS OR4K3 EIF4EBP2 MS4A2 ZCCHC3 OLIG3 YAF2 LCORL NUDT10 NPIPB13 SPATA13 LARP6 DNER CIDEA SPECC1L PDIK1L LEKR1 HMGXB4 BPIFB4 PLPPR5 VPS13B ZNF730 CD300LB COLEC11 OR7D4 WIPF3 HYCC1 IFT81 SNX25 KDM4C MTA3 GPR68 PAK1 FRMD5 MPI ZMAT4 ERCC4 ADGRL4 KLHL24 CA8 GFPT2 POTEA ACAP1 THOC5 ZNF316 DERA YWHAE FRG2B SLC52A3 EEF2KMT ZNF329 PDP2 ARFGEF1 DTNBP1 GPR18 A3GALT2 ACAD10 KCNF1 PRNP ATP6V1D OIP5 OR1E1 BUB1 MRPL57 GNPNAT1 PKD1L1 NRF1 PI16 CCSER2 N4BP2L1 MX1 EDEM2 DTNB TMEM87B ZKSCAN2 EIF4G3 HSPA4 SLC51A NCKAP1L UIMC1 GPX6 LYLDT1 CLEC10A FOXA1 TTBK2 PTCD1 PGCKA1 ANKRD31 PRAMEF33 DYNLRB2 TEC CSMD3 ABCA8 FIGNL1 MED9 PRORP ATP2C1 MRTFA YWHAZ UBE2NL TTC39B DEFB119 TUSC1 FLG2 FAM177A1 DDX53 MYO5C FHIP1A GAPVD1 CEP162 IPO8 OTUD1 SARDH SRI WNT6 DNAJB13 ACSM1 CAB39L LIN28B MYO3B ELF1 CCN6 AKAP8 AIP ARHGAP19 ZNF675 SMPDL3A ZNF552 METTL27 AP1S3 DTWD1 NAA11 MELK KIAA0232 DLD CAMP RPS7 PPARD RAB3IP WAPL ARID4B THY1 RPS24 SNAPC3 MIIP ZNF239 RBSN B3GALT5 RGSL1 WWP1 NPIPB11 RGS7 NUMBL COX15 PXDNL ZAN CDKN3 FAM47B KRT82 RAB27A KATNAL1 NFKBIA PUS1 SLC6A15 MTRF1 AFG2A ABAT DLEC1 NSUN5 NTPCR HDAC2 PPP6R3 C11orf21 EDARADD RPTN KLHL4 TRIL PPARGC1A ADCY10 PHF11 PARN SMG6 UTS2R PKP3 ZNF888 PDE7A CAMTA1 DHRS7B GTF2H5 INTS9 YJU2B SERTM2 EEIG2 ATP6V0A1 ZNF92 XYLB LIPG ZBTB9 ZMYM3 GON4L DDX20 GFRA2 U2SURP PRAMEF10 TRAPPC11 SHISA9 SIAE BLTP3A PBDC1 CCDC39 BLOC1S2 ZNF780A TSN CFAP61 TLX3 SMYD3 SEMA3C RBM19 CNGA3 KLF4 ZNF729 PFDN4 EML2 AGBL1 DMRTA2 PDK1 NSL1 NUBPL ZNF417 DNAL4 KCNU1 MRS2 GARIN1A NPLOC4 SAXO6 SYK PSMD8 B3GALT1 KPNA3 SLC9C2 COBL AGR2 SMNDC1 MLN GIMAP7 CPXCR1 MRPS23 RPL11 CAMK2D CASR OXSR1 ZNF500 MBP OR11H4 KCNMA1 ARL5A FOXK1 SLC25A24 CCDC83 SLC17A5 ZC4H2 PCNX2 SLC6A5 PIAS4 GPR101 TNFSF4 FBXO8 DCAF12 CREBL2 SESN1 CD109 NXPH1 CCDC87 CD38 CDK14 TULP2 ADGRE1 CCDC90B FAM110C LCOR ZNF608 OR2AE1 IMMP2L MTOR HSPBAP1 TMCC1 MTHFD1L GOLGA8N ITGAM IMPA2 MROH1 EGLN3 SCYL2 TRPM6 MGAT5 CNOT11 PDGFD CYP1A1 ROBO2 NHSL2 MXRA5 SPATA6 IL15RA NANOS1 GPR153 BTLA ESCO1 MAGEB2 FANCA PNMA1 TAT SNX3 TMEM229A PRSS48 CD160 PICALM NPSR1 RNASE10 HYAL1 TINCR UBASH3B OR14I1 PYDC2 SCFD2 WFDC9 ZNF486 PYGB TXK EIPR1 POLA1 SDR16C5 PRLR BCDIN3D CNTN1 UXS1 FBXO33 GDPD4 EHBP1 CTTN SERPINE2 COMMD7 PDP1 SOD2 MRPL3 CHAC2 PPP1R2C GAL3ST2 VPS54 TET2 ARID1B BCL7A SCYL1 PACRG OR13F1 TRIML2 XAGE5 PNCK APAF1 NXT2 GLDC MRAP2 S100PBP RGS7BP ABCA13 KHDC1L TOMM7 HHIPL2 ALDH1B1 SUN5 CASK TXNRD1 NPIPA7 ABCA12 BMERB1 HLA-F KLHL34 MANF NDUFV2 CCDC126 SUCLG2 SNX2 B3GLCT RFK PCGF5 NEMF WAS TMEM160 VASH1 ZNF273 LYZ SLC30A10 KLHL3 COL19A1 GPR176 PRMT8 NEK1 LRP4 LCLAT1 RPP14 RAD23B IDH2 TMEM17 DAP3 RPTOR FAM13A PPP2R5A ST3GAL1 TAX1BP1 C1GALT1C1L AK2 MAPKAP1 CIT MGME1 HOPX LAMA2 SLC25A18 NEU1 ATP2C2 WWOX GRIA1 CCNF SESN3 ABL1 TGFB3 VAPB CFAP418 ZFP69 ZDHHC20 REDIC1 ST6GALNAC1 ZDHHC15 OR13C9 NINL GALNT13 MOS GPD1L FAM20B RASEF ECRG4 RBM48 LHFPL4 KANSL1 PIK3CB SPATA31D3 PCF11 PIGZ SUCLG1 S100Z CNTNAP5 BNIP3 CNBD2 GK5 TNMD PTPN12 TEX13C KDM2A LAMA1 NAB1 MAB21L2 SPIN1 ZNF722 USP6 THEMIS2 ORC6 TBC1D5 PGBD2 KRABD2 MAP3K15 FAM120C BNC1 TJP2 SNX19 EMX1 CDH11 CSMD2 TNS3 EFR3A NR4A2 SSB TEX50 RAG2 MFGE8 EIF5A2 NSMAF SHLD1 CCDC160 POC5 PPP1R3A NF1 CHST12 LRRC4C RTP1 OPRM1 BLNK CYP2F1 MIA2 SELENOF KRABD3 CD2AP FAM117B PLAC8 SLITRK1 MS4A13 CAPN2 SLC47A1 ZNF43 ABHD17C ACTA1 NMUR2 RBM46 HUWE1 WDR33 HTR1E VWC2 VEZT FAM168A PAPSS2 RPUSD3 NKX6-1 SFT2D2 SULT1B1 OASL ASRGL1 SETMAR DLAT KLHL33 GBF1 PEPD LY86 RAMP1 LGMN PSEN1 TANC2 SLC25A16 SEPHS2 RRAGB COL6A2 HPF1 SHCBP1 MED13 SPSB4 SHROOM3 PLXNC1 CDH9 MCUB RPL32 CHST2 STON1-GTF2A1L KCNMB3 HECTD1 ATF7IP IQGAP3 TNFSF12 CHL1 COL24A1 SNX7 BIN1 GALNT4 PRDM1 NKAIN1 SNX6 AMBRA1 H1-10 EPM2A ZDBF2 PRDX3 ABR COX7B2 TGIF2LX CCNY XKR9 GFM1 TXNDC15 ZNF746 YIPF4 INPP5F SOAT2 MAP3K19 GP5 CRLF2 RDH16 HPGD FERMT2 BNC2 CD22 DAOA RAB39A OR5M8 AQP7 GABRG2 SULT1C4 RLIM ULK1 TMEM207 REV1 TASL POLH HORMAD1 LCP1 RYR2 ROBO1 H2BC12L SPATS2L TMX2 PIGU SLC68A1 ZNF85 STK33 SNX10 WDR20 AGPAT3 UGT2A3 POT1 DCK CACUL1 MORC3 CPSF2 CDC42BPA DGLUCY GOLGA6D NEXN PABIR3 HAVCR1 CXCR1 SPINK5 IFT140 NUDT3 SESTD1 GRIN2B TDRD10 OR2B6 FXYD4 SVIP HIPK3 DYSF RABGAP1L R3HCC1L TTC33 IFITM3 MTMR12 SEC24D ATRX IFT52 MAP3K2 PHLDA1 HK2 SPTB PEX5L TRIM60 NLRP12 STARD6 PPP4R3B ALDH3A2 GPR34 AGAP4 ZNF648 ZNF91 PCP4 LRRC37A PHF8 PPP1R15A UBXN4 POLA2 OPCML FNIP2 SPDL1 RNF19B EHHADH IDS CLCC1 ERBB3 ELOVL7 TUBGCP2 ECHDC1 ZNF684 SYAP1 TMEM222 ADCY8 HYLS1 KLRK1 SMIM30 APOBEC1 ABCC2 FOXD4L3 EIF3C GSTT2B ATP11A PSMG1 GMPS OCA2 PCCB DNAJC13 CRISPLD1 H1-2 SPRN MTPN DGKB DCSTAMP OR4F21 PSMD12 B4GALNT2 EQTN CLEC2L TP53TG3D BCAS3 CCDC3 CAP1 MSR1 RMP64 UHMK1 LGALS7B MEI4 ACTR3C GABRG3 RTP3 TP53TG3B PRUNE2 PNPT1 FHL2 COL23A1 OR6C74 ST6GALNAC3 CLIP1 SV2C MARCHF8 TMEM178B ZNF14 RSPO3 RRAGD IMPG1 TTC34 SLC25A12 UBE2U SLC35F3 PRR32 HRNR CLINT1 IQCF6 PTPN2 NUPR2 ZNF90 MRPS25 KLHDC4 TIGD4 RNF19A AFF4 SAYSD1 MACROD1 SERAC1 LRRC8D RAB7A CUL2 TSACC NYX WSCD1 CD47 MED15 EPS8 ABLIM1 ATP8A2 MARK1 IP6K2 TRAPPC8 P4HA3 NPIPB12 ZNF431 TRIM49B PTGFRN GPHRB TSPAN16 CLEC9A KIF2B OGFRL1 PCP4L1 RGS10 AMDHD1 TRIM26 NALF2 PRDM13 ESF1 AKIRIN2 PRKCA IL34 CYP19A1 SFRP2 LRRC4B MSH2 CNBD1 SCML4 WDTC1 EPHX4 RANBP17 RIT2 CLDN14 H2AP SPMIP11 NEXMIF RASL11B ZNF28 CTTNBP2 SLC22A14 DAAM1 KLHL13 ADAM23 MARS2 EMILIN2 TENT5A BMP15 SMURF2 DUSP26 ZNF138 RFPL4B TMEM45B TRIT1 AGFG2 UNC13C OR8S1 MAL2 C20orf204 CC2D2B LRTM2 RNF112 CEACAM6 FUNDC1 GMPR ACYP2 SPTSSA CFAP58 ANK2 CDCA7 SLC30A5 SH3D19 BMP5 UGP2 OR6J1 SLC30A6 CBLN1 SYNDIG1 CFAP410 GOT2 LPIN2 VCX3B INPP4B BCOR LOC101059915 CALCR RFX7 GRAMD1C PPP1R12B AICDA NPIPB9 CTNNB1 CHST9 ZNF611 SLC13A2 PSAP NBEA ITGBL1 HACD4 APOD TBC1D3I UBTF BCAR3 TMTC2 URI1 PTCHD4 TVP23A ADAMTS14 FSCB ZNF180 DNMBP HSD17B6 MAGEA10 NCEH1 DAB1 PARVB SHISA5 NIT2 AEBP2 FASLG UGT2B10 GPR146 AKAP6 CHM TGIF2LY NDUFAB1 FCRL5 LBH IGSF1 FUS SIN3A COL26A1 PRDM9 IGLL1 LILRB3 AGTPBP1 KLF8 SH3YL1 RMDN2 ZSWIM5 HEPHL1 BMPR2 FNDC3A WDPCP EML6 MCCC2 SOWAHB LUZP2 DLC1 SENP8 SMTN ZDHHC11 BAX CBLN4 PDS5B BTG3 NYAP2 KYNU RNASE1 NR2E3 HLA-E RPL36 SURF4 ADPGK SLC7A6 MBL2 GAS7 MAD1L1 ACER3 KLHL42 ZC3H12B SPATA31H1 EFCAB5 DST DDX23 NUS1 XRCC6 TENM2 SENP5 TBC1D14 GOLGA6A CNOT2 ZNF560 SORCS1 CDH12 AXDND1 HIBCH CAMK1D GOLPH3 TCEAL4 NR2C1 MAP4 NMBR TRERF1 BAK1 FRAT2 CSNK1A1L ARHGAP24 AP5B1 HDDC2 GDPD5 CDH10 SYTL4 KCTD7 EPS8L3 OSBPL3 SAMHD1 STAM2 ZNF83 C14orf180 TUBB4A GNA14 PIN4 SF3B5 RAPGEF1 BOLA3 RCOR3 SNX24 NGEF GRIK2 BRINP3 HHEX LGR6 SQSTM1 DNAJC15 SRSF10 LRRC37A2 SMTNL2 HIGD1A ARL4A GTF2A1L WDR70 MUC15 DUSP16 TBC1D3G USP46 KLF13 NOX5 PRSS23 GCSAML PDE1A PDE11A LINGO2 DIO2 S1PR3 ZNF728 ABI2 MOBP FAT3 LIG4 CNIH4 FAF2 GORAB TBC1D3K EIF4EBP1 TSBP1 CTSS VWA3B CCDC66 HAS2 SLC35F6 RPRD1A PDHA1 CAMKMT TUSC3 PTH2R UBAP2 ITGB3BP GPR12 RBFOX1 VAMP7 ZBTB43 RAB19 KLF3 KIF4B SLC16A11 LARP1B SRPK2 OR10G2 LY96 ZNF184 OR2M3 PTCH2 BDH1 SPMAP2 FGD4 OR2Z1 PPP4R3C SCGB2A2 MRPL15 STRN DRP2 TM4SF4 PDZRN4 PLCL1 GPHN TOM1L2 TAFA3 OR1L4 SGK1 KCNK12 RAD54L BRMS1L CACHD1 VBP1 APLP2 STOX2 GALNT18 ZNF709 SHANK2 GOT1L1 OR10J1 CCDC38 NDUFAF1 H1-0 PARPBP LDHB MUC19 C12orf76 SMKR1 PRP4K SEC61G HPS1 IL1RN MAN1A2 KCTD2 RUNX1T1 GSTA3 FABP6 ERP44 SIL1 PHKA1 PRKAA1 IDO2 GPD2 SLC66A3 PGR MACF1 LRRC70 CHMP3 KLRG2 C5orf34 CCT6B FMO5 PTGES3L-AARSD1 PCBP3 DEFA5 RPS15A CNTN5 ZSCAN1 LIPC NBPF4 NAT2 GALNT17 ZFYVE9 OR8J3 STAB2 UGT2B17 KCNK10 IGFBP1 OCLN KRABD4 PARD3 SIAH2 USP13 CMTR1 GOLGA6C ZNG1B SCGN PHACTR1 XPR1 SUCO TRIM24 SCP2 ANKEF1 ZNF292 ORAI1 EDIL3 RSPO1 INTS4 SVOPL ADAMTS16 SIX2 DUXB ADAM22 RAB32 GNPDA2 CPSF6 SC5D CFAP126 KDM6A FAM174B DOCK1 XK HENMT1 CLPP CLN6 ZNF496 LRPPRC ACSL3 CCDC86 PSMA1 SEMA6D NONO GALNT14 CHRNA1 LALBA DDX1 DIPK2A DNAJC1 NCOA7 ZC3HAV1 LANCL2 SLC23A2 PTBP2 CSGALNACT1 PROK2 MYO1B SPARC SLC4A7 ADAMTSL3 ANP32A PPP1R3B VPS41 GOLGA8J DCAF12L1 ACOX2 KSR2 EFCAB6 DNAJC11 OR8B3 ECE1 SLC35A5 SIMC1 TRPV3 SMYD2 SLC41A2 NCOA3 CSPP1 TSPAN18 CA5B E4F1 RHOJ ARNT GCA GTF3C4 GCNT2 CLDN20 CAPRIN1 PYM1 SLC16A2 AGL AK4 ZYG11A CLPB RPL15 MC5R STAG1 SLC39A10 NT5C2 ZNF665 BAMBI SPIN4 SYNRG RILPL1 JARID2 SRY ZNF534 FAF1 EGR2 POU5F2 C3orf70 GTF3C2 RALBP1 APLF UBR1 CLDN19 MAGED4B ZNF257 TBC1D13 CTNNA3 HMGCR FGF16 POFUT3 TOR4A SSBP4 PEBP4 ANXA1 MFSD6 SPANXN1 SUMO3 USP25 S100A2 SNX8 ULK4 IQGAP2 TMC7 MRPL48 IL20RB FGF2 PKP2 C18orf63 TMEM47 FAM133A PRAMEF5 DHRS4L2 ZNF737 AGR3 GPR82 UGT1A4 ACP6 OR10V1 SPATA31D4 DRC10 DHRS2 PDE1C TBC1D3E PIGV TBR1 KANK1 RCBTB1 SSX5 SLAIN2 NAXD TAF1 ARHGAP12 GDPD2 ARHGAP21 TBC1D3D ARL6IP6 CFAP92 EID3 SNX27 FHIT TOX2 PDE10A N4BP3 ZSWIM7 CAAP1 RNF125 RHOH EHD4 CDH8 CCDC63 TECRL REEP2 CPLANE1 FNTA RPS6KC1 ZDHHC9 DIPK2B EPHA6 UBTD1 DDC FER PRPSAP2 SCAMP1 POLD1 EEPD1 GPC4 ZNF723 CFAP299 DDX3Y ALOX5 VPS53 ZNF100 PRR20G DEFB124 NPM1 ALCAM UGT8 NRXN1 CNOT6 OLFML3 NBAS RTL10 TPPP RPGRIP1L SRCIN1 CYP26C1 MRC1 ROCK1 ZNF492 RPS23 CEP112 NHS MAGEC2 HCLS1 KCNK2 MCL1 PCSK5 MCHR1 SLC45A4 CTTNBP2NL HGSNAT PPID SLC49A3 PCDH7 PKHD1 TERT DAP ANKRD28 REPS2 LRCH1 NUP35 SRSF7 SNRPE ALG10B VPS8 THOC2 CHD1 SAMTOR TRMT44 SLC37A3 TBL1Y SYTL5 WBP1L FAM184A SENP7 RASGRF2 SLC3A1 PBX3 TENT5B ZSCAN20 CABIN1 ANKRD55 SIKE1 CDRT15L2 COG3 CRELD1 ARRDC2 SLMAP KCTD21 OTUD6A CORO1A IQCF2 NSUN6 PHF24 RGS5 CDK5RAP2 GIMAP8 CNOT10 OR4C13 PTPRG HS2ST1 FRMD3 CMTM3 STAR PARP8 ADAP1 ITGAX RASGEF1B RASL11A MYOC NLRP7 FBXO28 TULP4 ACAD9 SCRN1 XIRP1 VIRMA TMX3 DBT IL15 TMEM114 POFUT2 ZRANB3 MAPK4 VSTM4 KLHL11 DCTN6 LRGUK DACT1 ATL2 GPR160 FAM3D ABCB5 DMAC1 CD3D ITPR2 RGS11 C1QTNF3 PAK2 FMR1NB TESPA1 MIER3 CHLSN CHD6 RIN2 PANK3 ZNF841 SUGCT TMEM9B RNGTT SH3PXD2A UVRAG CATSPERT UBE2F TACR3 ZNF16 LETM1 PALM2AKAP2 GLRA3 SLC35E4 CEP192 IL37 IGFBP7 BCAT1 SCAI SYT2 TBX5 CWF19L2 DEGS2 MUC5B CCNT2 GPCPD1 ARL8B GOPC PSPC1 CT45A3 OMP SPRED2 VN1R4 JMJD1C CATIP CYP2S1 TENT5D HDAC8 CES5A AGGF1 SWI5 OXT LAMC3 ID4 UBE4B PSG3 AJAP1 RPS27 GLRX3 ASIP AKAP7 HCN1 GOLGA6B BPNT2 CEACAM8 ATRN ARMC1 IGFL3 TMEM271 SEC63 ZNF75A LCE5A ZNF117 ABO AP4E1 LEFTY2 ZFP42 WDR5 AKR1C3 HACE1 CHI3L2 HNRNPD OR4D1 DLGAP3 SMARCAD1 RBBP9 PTPRF CNGB3 SLC25A51 PACSIN2 MIS18BP1 CRB1 LSM14A GML C4orf51 CHST1 MAPK1 KIF20B HLA-DRB1 CXorf51B NLGN4Y VPS4A USP7 HS6ST1 MTMR2 RRM1 ITLN1 MRGPRX3 FDX1
Column: 41598_2024_83653_MOESM4_ESM.xlsx-BL-piRNAs-all-matches-TEs-Gene_Name

Genes (13): HES7 TSPAN18 OR2V2 MYNN C11orf87 VAC14 PLCH1 GPD2 NRP2 OR2V1 COLQ OR2B2 ABCB10
Column: 41598_2024_83653_MOESM4_ESM.xlsx-BL-piRNAs-all-matches-tRNAs-Nearest_Ensembl; 41598_2024_83653_MOESM4_ESM.xlsx-BL-piRNAs-all-matches-tRNAs-Gene_Name

Genes (142): SPATA31D3 NKX6-3 USP6 FTH1 TRIM24 PNMA1 TBC1D3E GOLGA8N METTL21A TMEM202 ERI2 SLC25A51 SPDYE1 NEU3 ALG10B HSD17B6 TTC5 CFAP126 GOLGA8Q ANKRD36B HMGN4 HAO2 GREB1 SMC5 GOLGA6D ANKRD36C SREBF2 MMP14 FABP12 HSPA6 DCAF12 LRRC37B KIF5C SAYSD1 SPATA31D4 MARCHF3 DDX31 TBC1D3K KRT10 FASTKD1 GOLGA6L7 GOLGA8J WDR1 SWI5 GOLGA6L10 CAAP1 MIF PRMT8 AGBL5 LRRC37A3 CNTNAP2 SRRM4 SRPRB GOLGA8F TDRD5 P2RX7 NANS GOLGA6L9 TBL1X SPDYE2B RSF1 SLC2A11 BUB1 GOLGA8H IMPDH1 CASP8 SPDYE6 SELENOH EVL RBBP6 GOLGA6L1 GOLGA8O COX4I1 KCNK10 CHST1 SPDYE16 MRPS17 SMAD2 LASP1NB GOLGA8T KDM4E KCNMA1 FUT1 GGTLC1 SPDYE5 HHIPL2 CFAP92 CPN2 RRAGC MS4A12 H2AC1 ZNF707 GOLGA6B ATAD2 LRRC37A2 EVPLL GOLGA8M CFLAR CYP19A1 RIN2 SPATA31D1 BLTP3B NCBP2AS2 OR4F6 RPL32 CENPA CDRT15L2 GOSR1 MALRD1 TBC1D3I CTSO EIF5AL1 GGCT EPHA6 GOLGA6A TEX50 B3GLCT GOLGA6L6 REEP6 GRIN2A CIB1 GOLGA6C E2F3 KIAA0825 DYNAP SFTPB RPRML HMBOX1 PPM1L GOLGA6L4 ZNF14 RNF144B PSIP1 CNGB3 GOLGA8R GBX2 TBC1D3G TBC1D3D ZNF132 MPRIP GOLGA8K LRRC37A
Column: 41598_2024_83653_MOESM4_ESM.xlsx-BL-piRNAs-all-matches-NTEs-Nearest_Ensembl

Genes (129): CNBD1 GOLGA6L22 GOLGA6D LRRC37A2 TMX2 COLQ GOLGA6C POLR2J3 RHOU SAYSD1 GREB1 NOS1AP EIF5AL1 SLC25A51 TBC1D3K COMMD10 PLCH1 DDX59 ABCB10 SPATA31D4 GOLGA8T SMN1 TBC1D3H TBC1D3I TBC1D3 CPN2 PCGF5 GOLGA8B GOLGA8A CNGB3 TBC1D3B ANKRD36 MPRIP CCDC3 SPDYE2B ZNF75A PTPRD ARL17A EVPLL FHIT BLZF1 ARL17B ZNF132 UNC13B NUP210L PPM1L RPL27A POLR2J2 GOLGA6B SLIT1 GALNT9 PRMT8 AGAP1 SPDYE6 SPDYE2 TRIM14 NR4A2 ANKRD36B TBL1Y TBC1D3L GOLGA8M TBC1D3F GOLGA8N FAM13A USP6 FUT1 TBC1D3E GOLGA8G SPDYE18 PCDH15 MED15 SPDYE5 UNC119B C1QTNF3 VSTM4 VAC14 TBC1D3G GRIN2A ZKSCAN7 DTNBP1 DTL GPX6 RSF1 EFCAB5 BHMT2 SRRM4 SETMAR LRRC37A3 SPATA31D1 GOLGA8J GOLGA6A GOLGA8F CFAP299 ELFN2 GOLGA2 RPS29 ADAM22 SPATA31D3 GOLGA6L1 SNX5 IMPDH1 BAALC ANKRD36C KIF5C KIAA0825 SMC5 BMERB1 LRRC37A CFLAR E2F3 RALBP1 ANKMY1 H2AC1 FTH1 GOLGA8Q CHL1 MIF GOLGA6L4 GOLGA8K GOLGA8H PARD3B RRAGC TBC1D3D GPC5 S100Z CYP19A1 KDM3B ANKRD28 TBC1D3C
Column: 41598_2024_83653_MOESM5_ESM.xlsx-genes-related-Gene

Genes (153): THSD7B GOLGA7 ZNF219 GML TAS2R39 DCBLD2 SLCO1B1 GARIN6 LRRC3B TSPAN2 EFHC1 RNF103 CCDC196 PCDH11X RUNX1T1 LNPK OMA1 C7orf78 FAM241A C6orf58 ARHGAP36 RTL4 GNPDA2 CYSLTR1 CMA1 DDX3Y GOLM2 MYO5A ELOVL7 ARL6IP6 VTCN1 MBL2 EPHA6 PDE7B SGCG CYP3A4 TBC1D32 B3GLCT MYO16 PSG8 NIPAL1 HACE1 MAL2 MMP8 NELL1 DCAF4L2 RALYL PCDH11Y PRKACB ADO FAM120C SYT10 CPO FAM78B POM121L12 SLFN11 XPNPEP1 PRB2 PRKG2 SPIN3 ZNF22 OR13H1 ADRB2 HSD17B12 ETV1 TEX13A MINDY3 KCNIP4 CTNNB1 EXOC5 PKHD1 FANCB CYP8B1 ANO10 LRRN3 HS3ST1 POU5F2 TMEM117 ZNF510 DLG2 GEMIN8 UGT2A1 CHST11 GAS2L3 MOCOS FREM3 NCAPG ACO1 HAPLN1 KCNA4 NUP35 CDC14C SLC5A9 CDV3 CCDC80 TPTE ARAP2 PTGS2 CSTF2T SH2D1A C11orf87 SEMA6D ZNF14 PLD5 GABRR1 KCNV1 GIMAP4 ZNF81 LCE3E LCORL CRHR2 CST7 GOT2 GJB7 PLEKHG7 GFRA2 FRAS1 VCAN UGT2B15 BBS5 TRIM48 OR4A5 SPANXB1 DOHH CYP2R1 ZNF133 FAM3C BMP4 SMARCAL1 OR6C68 CHRM3 HTR1A CSMD3 TENM4 ST8SIA1 NTRK2 KIAA1614 GRIA2 RANBP2 ATOH1 IMPG1 GABRQ TMEM135 PCDH19 AR LRRC4C ZC4H2 UPRT ZMAT4 NEFM IL2 NCALD ATP10B
Column: 41598_2024_83653_MOESM8_ESM.xlsx-DE-piRNAs-all-matches-TEs-Nearest_Ensembl

Genes (152): PRKG2 CSTF2T PTGS2 ADRB2 IMPG1 CDV3 RANBP2 KCNA4 RTL4 AR NEFM ZNF14 MAL2 SGCG B3GLCT KCNIP4 EXOC5 FREM3 THSD7B LRRN3 LRRC4C GABRQ HAPLN1 PLD5 KCNV1 GOT2 CDC14C CMA1 DDX3Y DOHH MINDY3 PDE7B ANO10 DCAF4L2 SMARCAL1 SLCO1B1 ST8SIA1 GML SPIN3 NIPAL1 LCORL GJB7 TRIM48 TMEM135 HS3ST1 CCDC80 HACE1 DLG2 POM121L12 UPRT ZNF510 XPNPEP1 EPHA6 ARAP2 ZNF22 UGT2A1 CYP8B1 TSPAN2 ZNF133 VCAN CTNNB1 OR13H1 PCDH11Y NCAPG TMEM117 DCBLD2 GABRR1 UGT2B15 HSD17B12 ARHGAP36 MOCOS TEX13A FRAS1 PSG8 CHRM3 RALYL PCDH11X C6orf58 SLFN11 CHST11 LRRC3B PRB2 GARIN6 SPANXB1 MBL2 EFHC1 TAS2R39 ZNF219 CYSLTR1 IL2 POU5F2 LNPK CCDC196 SH2D1A KIAA1614 BMP4 GOLM2 MYO5A PLEKHG7 ATP10B LCE3E CST7 ARL6IP6 OR4A5 FAM78B ZNF81 BBS5 SYT10 OR6C68 TBC1D32 CPO CYP2R1 NUP35 ATOH1 GAS2L3 FAM241A SEMA6D ADO CSMD3 ELOVL7 VTCN1 MYO16 GOLGA7 OMA1 FAM3C RNF103 GRIA2 C11orf87 GFRA2 ZC4H2 TENM4 PCDH19 ZMAT4 FANCB PKHD1 NCALD ACO1 FAM120C TPTE HTR1A CRHR2 NTRK2 PRKACB SLC5A9 MMP8 GNPDA2 ETV1 GIMAP4 NELL1 GEMIN8 RUNX1T1 CYP3A4
Column: 41598_2024_83653_MOESM8_ESM.xlsx-DE-piRNAs-all-matches-TEs-Gene_Name

Paper: PMC11882820
